Paper: PMC10587640
Gene lists read by software from the paper's tables and supplementary files (Rummagene). Names were converted to human gene symbols, whatever the organism studied; row order is not kept.

Column: mmc6.xlsx-FFPE_OSCC-nrf2_status; mmc5.xlsx-FFPE_ORAL-nrf2_status
Caption: Supplemental table 5
Genes (79): TALDO1, LDHA, DHFR, SOX2, AKR1C3, GSTA4, TP53, UGDH, ZNF746, CES1, GAPDH, CCND1, PIK3CA, ABHD4, ABCB6, HTATIP2, CCL5, MYC, CD274, GSTM1, PRDX1, TP73, TRIM16, TKT, FOXP3, MAP2, MGST1, PSAT1, EGFR, G6PD, ME1, UCHL1, EPHX1, NFE2L2, ADD2, PIR, KEAP1, HMOX1, BLVRB, GCLC, GSR, NQO1, DNAJB4, AKR1B1, GPX4, ALDH3A1, BACH1, TXNRD1, NDUFAF4, BAG2, CYP4F11, PDCD1, CD8A, NDUFAF3, CUL3, SQSTM1, TXN, GCLM, NAMPT, CBR1, SRXN1, AKR1B10, SLC7A11, AKR1C2, PDCD1LG2, MAP1B, MAFG, CBR3, NR2F6, ALDH3A2, IDH1, PTGR1, CD4, PGD, SHMT2, GSTM3, GSTM4, CDKN2A, FECH

Column: mmc6.xlsx-FFPE_HPV_OPSCC-hpv_status; mmc5.xlsx-FFPE_HPV_OPSCC-hpv_status
Caption: Supplemental table 5
Genes (81): ABCB6, TKT, CBR1, CCND1, CDKN2A, IDH1, CBR3, PTGR1, PSAT1, GSTM3, NFE2L2, AKR1C3, FECH, GSTM4, UGDH, UCHL1, BACH1, PIK3CA, PIR, HMOX1, MAFG, ME1, DHFR, MYC, NQO1, SHMT2, KEAP1, CCL5, SQSTM1, DNAJB4, FOXP3, AKR1C2, NDUFAF3, ZNF746, PGD, CD274, GSTM1, AKR1B1, NAMPT, TP73, TP63, GCLM, TRIM16, ALDH3A1, CABYR, ADD2, EPHX1, HTATIP2, CD4, GPX4, TXN, MAP1B, MGST1, NR2F6, EGFR, TP53, TALDO1, SLC7A11, CD8A, CYP4F11, PDCD1, LDHA, PDCD1LG2, SRXN1, GCLC, GAPDH, NDUFAF4, SOX2, TXNRD1, MAP2, AKR1B10, GSTA4, ABHD4, GSR, BAG2, CUL3, G6PD, ALDH3A2, CES1, BLVRB, PRDX1

Column: mmc6.xlsx-CELL_LINES-cell_line
Caption: Supplemental table 5
Genes (76): AKR1C3, CDKN2A, GSTM3, NQO1, PGD, PIR, GAPDH, CCL5, GSTA4, CUL3, NFE2L2, EGFR, BACH1, CYP4F11, CD274, G6PD, HMOX1, IDH1, GSR, SOX2, CES1, UCHL1, AKR1B10, GSTM1, NR2F6, GSTM4, ZNF746, ALDH3A2, SHMT2, CCND1, GCLM, UGDH, PDCD1LG2, ALDH3A1, GPX4, ABCB6, ADD2, NDUFAF3, MAFG, NAMPT, LDHA, BLVRB, TRIM16, EPHX1, DNAJB4, PSAT1, CABYR, MYC, SLC7A11, DHFR, SQSTM1, TKT, TXN, SRXN1, ABHD4, AKR1C2, TP53, PIK3CA, CBR1, AKR1B1, MAP1B, MAP2, GCLC, NDUFAF4, TP73, TALDO1, BAG2, TXNRD1, FECH, KEAP1, ME1, PRDX1, CBR3, HTATIP2, PTGR1, MGST1

Column: mmc6.xlsx-SCC90_SCC152_SCC154-group
Caption: Supplemental table 5
Genes (74): EGFR, ALDH3A1, HTATIP2, ABHD4, MGST1, TRIM16, NR2F6, BACH1, GSTM1, ALDH3A2, SRXN1, UGDH, ME1, SHMT2, CBR3, BLVRB, EPHX1, GCLC, AKR1D1, GAPDH, GPX4, TXN, CCND1, LDHA, ADD2, GSTA4, TP73, G6PD, CBR1, CABYR, ZNF746, CUL3, SQSTM1, GSTM4, PRDX1, PIK3CA, MAP2, BAG2, DHFR, AKR1B10, IDH1, PDCD1LG2, HMOX1, CDKN2A, GCLM, MYC, PSAT1, DNAJB4, GSTM3, FECH, UCHL1, NDUFAF3, PTGR1, NAMPT, MAFG, PGD, NFE2L2, TALDO1, SOX2, MAP1B, AKR1C2, SLC7A11, TXNRD1, AKR1B1, CES1, TKT, NQO1, KEAP1, TP53, NDUFAF4, ABCB6, PIR, CYP4F11, GSR

Column: mmc5.xlsx-CELL_LINES-cell_line
Caption: Supplemental table 4
Genes (77): AKR1D1, SRXN1, CCND1, KEAP1, CDKN2A, FECH, AKR1B1, GCLC, AKR1B10, IDH1, BACH1, SQSTM1, TALDO1, TKT, PIR, CBR3, GSTA4, NQO1, ALDH3A1, TP73, NR2F6, GSR, AKR1C2, ADD2, CES1, HTATIP2, TP53, ALDH3A2, NDUFAF3, SHMT2, EGFR, SOX2, HMOX1, MAP2, DHFR, GCLM, GPX4, ZNF746, NAMPT, DNAJB4, TXN, LDHA, ABCB6, NDUFAF4, MAFG, ME1, CCL5, NFE2L2, PRDX1, UGDH, TXNRD1, PGD, GSTM1, BLVRB, SLC7A11, PDCD1LG2, CBR1, TRIM16, CABYR, PTGR1, UCHL1, CUL3, MGST1, AKR1C3, CYP4F11, MYC, ABHD4, CD274, GSTM3, GAPDH, PIK3CA, MAP1B, BAG2, EPHX1, PSAT1, GSTM4, G6PD

Column: mmc5.xlsx-SCC90_SCC152_SCC154-group
Caption: Supplemental table 4
Genes (75): NDUFAF3, GCLC, ME1, TRIM16, KEAP1, NDUFAF4, AKR1B10, TP73, ALDH3A1, PIR, AKR1C2, SLC7A11, ALDH3A2, NFE2L2, EPHX1, DNAJB4, AKR1D1, ADD2, ABCB6, CBR1, SHMT2, GAPDH, GCLM, CCND1, UGDH, NR2F6, SRXN1, AKR1B1, PIK3CA, HMOX1, CD274, LDHA, GSTM4, ABHD4, DHFR, GSTM1, GPX4, IDH1, SOX2, GSTA4, EGFR, CYP4F11, GSTM3, CABYR, G6PD, PDCD1LG2, PRDX1, CDKN2A, CES1, TKT, BLVRB, CUL3, BAG2, HTATIP2, PTGR1, MAFG, MGST1, BACH1, UCHL1, GSR, MAP2, MAP1B, PGD, MYC, FECH, NAMPT, CBR3, PSAT1, TXNRD1, TP53, ZNF746, TXN, SQSTM1, TALDO1, NQO1

Column: mmc2.csv--Supplemental_Table_1_SIL_Peptide_Catalogue_Table_of_SIL_peptides_included_in_the_HNSCC_SIL_peptide_array_Gene_names
Caption: Supplemental table 1
Genes (85): GPX4, ALDH3A2, PIR, MAFG, ABHD4, G6PD, PRDX1, SHMT2, ADD2, ME1, PDCD1LG2, TXNRD1, TXN, HTATIP2, BACH1, CD8A, MGST1, UGDH, NDUFAF4, GSTA4, TALDO1, CES1, ABCB6, TP73, NQO1, BLVRB, PTGR1, KEAP1, CD274, EPHX1, GCLC, PDCD1, SOX2, TP53, SRXN1, TRIM16, NAMPT, AKR1D1, SQSTM1, AKR1C3, NDUFAF3, OSGIN1, AKR1B1, IDH1, ZNF746, CBR1, CTLA4, PIK3CA, AKR1C2, BAG2, GSR, DHFR, CDKN2A, PSAT1, MAP2, MAP1B, SLC7A11, GAPDH, CUL3, LDHA, CCL5, GSTM3, CD4, NFE2L2, TKT, MYC, FOXP3, EGFR, TP63, GSTM1, FECH, PGD, HMOX1, TNFRSF4, DNAJB4, NR2F6, CCND1, CBR3, ALDH3A1, UCHL1, GSTM4, GCLM, CABYR, AKR1B10, CYP4F11

Column: mmc3.xlsx-First_SIL_Plate-protein
Caption: Supplemental table 2
Genes (23): NQO1, SLC7A11, KEAP1, CES1, AKR1C2, ABHD4, G6PD, AKR1B10, GSR, MAFG, GSTM4, TRIM16, PTGR1, SRXN1, GAPDH, ME1, NFE2L2, TXNRD1, OSGIN1, CUL3, GCLM, GCLC, HMOX1
